Paper: PMC6144159
Source: Rummagene, which extracts columns of genes from supplementary tables. Genes are given as human symbols even where the study used another organism, and not in the table's order.

Column: CAM4-7-4496-s002.xls-LM22-LM22_a_defined_barcodes_with_547_gene_expression_signatures_that_distinguish_22_immune_cell_subpopulations
Caption: defined “barcodes” with 547 gene expression signatures that distinguish 22 immune cell subpopulations (Table **S1**)  Click here for additional data file
Genes (518): TMEM156, CCL8, TNFRSF10C, SMPDL3B, CPA3, PLCH2, VNN2, EFNA5, TLR7, CD244, GNLY, MZB1, SIRPG, IL4R, KLRG1, BCL7A, CDK6, LILRB2, CD79A, CDH12, ACAP1, CCR3, CCR10, DHX58, TRPM6, EPHA1, FLVCR2, IL18RAP, NOX3, TPSAB1, NIPSNAP3B, CCL17, SAMSN1, P2RY10, CCL7, SEC31B, C5AR2, PDCD1, TTC38, MEP1A, SKAP1, LILRA3, FCGR2B, ZBTB32, SPIB, IL3, NTRK1, ALOX5, FRMD4A, TSHR, NCOR2, FPR1, CA8, PRG2, SP140, IL5, RASGRP2, BCL11B, HNMT, TNFRSF11A, PASK, SIK1, HDC, RRP9, MMP12, CRTAM, IL1B, DEPDC5, ZFP36L2, FRK, S100A12, RUBCNL, LTC4S, PIK3IP1, CRYBB1, MGAM, CD209, NTN3, CD3E, CXCL9, MEFV, SLC15A3, TOP6BL, MXD1, CD1A, PLEKHF1, CEACAM3, MAGEA11, CD1D, DEFA4, EGR2, GPR171, ZNF135, NAALADL1, AIF1, MAK, ETV3, KLRC3, ST6GALNAC4, CCR5, FFAR2, LST1, ZNF222, KIR2DS4, KCNA3, CASP5, CXCL13, MSC, CD28, RADX, RPL10L, DENND5B, FLT3LG, NCR3, ADAMDEC1, GZMA, BLK, CD38, COL8A2, SSX1, IL9, CCL22, ICA1, PAX7, KLRC4, MAST1, UGT1A8, ADRB2, FASLG, RYR1, CD8A, NFE2, MANEA, CD8B, CD5, IL12RB2, APOL3, BCL2A1, MAN1A1, SLC2A6, IL17A, P2RY2, FBXL8, FOXP3, CD96, FCMR, SLAMF8, P2RY13, INKA2, IL12B, EPB41, LCK, PTPRG, MS4A1, H2AC8, TNFRSF17, TGM5, CD300A, HCK, KYNU, TREM1, NLRP3, TYR, CD86, NCF2, LY86, PDE6C, CD79B, MAP9, SELL, HPGDS, CYP27B1, CLC, STXBP6, TCF7, CHI3L2, CD180, P2RX5, IL5RA, LIME1, IL4, APOL6, CYP27A1, CXCR6, CD1E, CLEC7A, CCL1, CD37, C5AR1, GAL3ST4, CEACAM8, PNOC, LAIR2, PADI4, TREML2, VNN1, TRAT1, IL2RB, FAM124B, CCND2, IL1A, CREB5, CD3G, RALGPS2, AZU1, CD40LG, QPCT, AIM2, PTPRCAP, LHCGR, GZMM, NPIPB15, ITK, ZNF165, BANK1, IL7, PBXIP1, KIRREL1, FPR3, HLA-DQA1, FRMD8, CXCR2, FCGR3B, SEPTIN8, HK3, CLEC2D, KLRD1, ZNF324, PPBP, AQP9, BACH2, VPREB3, SLCO5A1, ELANE, SEPTIN5, TNFSF14, TRPM4, CD1C, BTNL8, VILL, WNT7A, HPSE, BIRC3, MROH7, BMP2K, CD27, MMP25, FOSB, ST3GAL6, CEMP1, SLAMF1, RASSF4, HESX1, ATP8B4, HIC1, CCR6, CD4, MICAL3, GALR1, EBI3, TNIP3, LAMP3, P2RY14, ASGR1, ANGPT4, TLR2, CD7, ADAMTS3, EPN2, PMCH, TRAF4, GZMK, TNFRSF4, SERGEF, CTSG, SMPD3, FPR2, DHRS11, CCL23, ARHGAP22, MNDA, LILRA2, ABCB4, BARX2, CDHR1, HLA-DOB, CTLA4, CSF2, LY9, GZMB, PGGHG, ACP5, RASGRP3, HAL, GPR18, FAM174B, APOBEC3A, MS4A6A, KCNG2, ADGRE1, RGS1, CMKLR2, IFNA10, NPL, ANKRD55, LTA, SOCS1, BST1, ORC1, CD72, UGT2B17, MACF1, GSTT1, PCDHA5, ADAM28, IDO1, ABCB9, DCSTAMP, BRSK2, UPK3A, CMA1, HOXA1, PLA2G7, IL33R, SPOCK2, IL7R, CCL20, CXCR1, FCRL2, NMBR, CD70, CD2, PTGIR, MAP4K2, WNT5B, BPI, FCN1, APOBEC3G, CD33, DACH1, PDK1, RAB27B, CXCL5, IL18R1, HRH1, CD1B, PKD2L2, TXK, PLA1A, FZD2, TNFAIP6, CXCL3, GFI1, CCL5, CXCL10, CD247, KIR2DL1, BHLHE41, GGT5, RCAN3, CCL4, IFNG, MAP3K13, CD160, PAQR5, GPR25, KLRF1, MBL2, PTGER2, CD19, CLEC4A, GZMH, KIR2DL4, GPC4, ICOS, CDC25A, CLIC2, PVRIG, RNASE2, IL2RA, CHST7, COLQ, CCL19, CD80, PRR5L, ZBTB10, C1orf54, IFI44L, KLRB1, UBASH3A, GRAP2, ZNF442, CHI3L1, SLC7A10, GPR65, CD69, IRF8, REN, SCN9A, TRIB2, MARCO, OSM, CXCR5, ST8SIA1, CCL18, IRAG2, CD22, DSC1, DGKA, DPEP2, NKG7, GIPR, MS4A2, CSF1, SH2D1A, TNFRSF13B, GASK1B, CCDC102B, MAP4K1, GYPE, ZNF286A, NOD2, FES, BEND5, ALOX15, GNG7, CCL13, CAMP, DAPK2, PLEKHG3, CST7, RNASE6, FCER1A, TEC, CLEC10A, PTGDR, ADGRE2, ARRB1, LEF1, LAG3, TCL1A, DPP4, DUSP2, MS4A3, FCER2, PGLYRP1, TMEM255A, CCL14, CR2, BRAF, S1PR5, RENBP, STAP1, ZBP1, ADGRE3, RASA3, IGSF6, TREM2, C3AR1, P2RX1, ETS1, AMPD1, BFSP1, CXCL11, CRISP3, TBX21, MYB, SIT1, NR4A3, GPR183, SKA1, TLR8, EAF2, KIR3DL2, PRF1, IL26, NPAS1, CHST15, RIPOR2, ZAP70, RRP12, SLC12A1, LTB, IL21, HTR2B, SIGLEC1, CD6, ACHE, PSG2, MMP9, STEAP4, TEP1, CD40, CCR7, PPFIBP1, CD3D, CSF3R, PDCD1LG2, CDA, RSAD2, HHEX, REPS2, KLRK1, CTSW, CD68, GPR19, RGS13, ASGR2, CFP, FZD3, LAT, LILRA4, SPAG4, CCR2, NME8, HSPA6, ADGRG3, SLC12A8
